Gene lists read by software from the paper's tables and supplementary files (Rummagene). Names were converted to human gene symbols, whatever the organism studied; row order is not kept.

Genes (22): CLIC5, SLC34A2, TXNRD1, NQO1, SLC7A11, SLC3A2, ZSCAN31, NMNAT2, P4HA2, GCLM, FLG, AJAP1, AIF1L, EGR1, EPHX1, CCN2, G6PD, CCL2, HMOX1, FTL, FOS, CCN1
Column: main.nxml-Table_1-ensembl_gene_id; main.nxml-Table_1-Symbol

Paper: PMC12332860
